Paper: PMC4706528
Gene lists read by software from the paper's tables and supplementary files (Rummagene). Names were converted to human gene symbols, whatever the organism studied; row order is not kept.

Column: cbm-12-04-342.nxml--Gene
Caption: has been estimated to be in as frequent as 70% of breast cancers overall4 (**Table 1**)  Common PAM pathway alterations in breast cancerHR+/luminalPIK3CA5PTENAKT1AKT2PDK1INPP4B6LKB1ERBB2IGF1RFGFR1
Genes (8): AKT1, ERBB2, IGF1R, FGFR1, PDK1, AKT2, STK11, PTEN
